Source: Rummagene, which extracts columns of genes from supplementary tables. Genes are given as human symbols even where the study used another organism, and not in the table's order.

Genes (146): NOTCH4, KDM6A, SMARCA4, MTOR, MAP3K1, POLE, RBM10, NF1, ABL2, POLD1, BRAF, ATR, PPM1D, CTNNA1, KMT2C, BCR, KRAS, PMS1, ADGRA2, BRCA1, SPTA1, CSMD3, MAP2K1, CDKN2A, MET, FGFR1, RPTOR, ERCC1, ERBB2, PALB2, RUNX1T1, RASA1, NBN, LRP1B, TSHR, FBXW7, CTNNB1, BRCA2, RIT1, PRKDC, NRAS, PAK5, PTPRD, MAGI2, CREBBP, TP53, ZFHX3, NUP93, MED12, BMPR1A, SOX2, KMT2B, NCOR1, SLIT2, KEL, FGFR4, NOTCH1, POLR1G, ARID2, ASXL1, SF3B1, NF2, FAT1, PIK3CA, AR, PIK3CG, EP300, MAP3K4, B2M, ALOX12B, BRIP1, GEN1, AKT2, CDK8, TET2, FANCF, FANCG, EGFR, OPHN1, CDK12, MGA, SETD2, JUN, JAK3, PTPRT, INPP4B, DOT1L, CYLD, DDX41, GPS2, NOTCH3, NFE2L2, NKX2-1, ATM, FGF2, DAXX, DNMT3A, PAX5, U2AF1, PIK3C2G, JAK2, FGFR3, KMT2D, RB1, BCOR, ACVR1, STK11, PTPRS, FANCC, IDH1, GATA1, RUNX1, ROS1, ARID1B, PAK3, KDM5C, ARID1A, RANBP2, SH2B3, CCNE1, ATRX, NRG1, LRP1, MAP2K4, MDM4, PBRM1, H3C2, EPHA3, PTEN, GLI1, ERCC2, SPEN, APC, CCN6, KEAP1, FOXP1, TAF1, MSH3, CTLA4, CHEK2, CASP8, TSC1, SMAD4, STAG2, MAP3K13, PREX2
Column: crc-22-0258-s08.xlsx-Suppl_table_1-Unnamed_5
Caption: including nonsense, frameshift, missense, and splice site alterations in cancer-related genes, are available in **Supplementary Table S1**  Sequencing data of tumor tissue in each patient case  Click here for additional data file

Genes (164): SETBP1, RUNX1T1, KMT2D, HNF1A, RASA1, FANCG, PMS1, CSF1R, MAPK3, ABL2, CASP8, ERCC3, BCL6, TP53, MDM4, GRM3, MSH6, TAF1, PIK3CB, CDKN2A, STK11, RECQL4, RPTOR, ANKRD11, NKX2-1, ERCC5, AR, PIK3R1, TP63, ANKZF1, CTNNB1, SOX10, SPTA1, AXIN1, MGA, EPHB1, MAP2K1, NAB2, LRP1B, FANCA, MUTYH, ROS1, KRAS, PAK3, NPM3, KLF4, CYLD, BRCA1, FOXP1, GLI1, RET, ZNF703, PRKAR1A, SMARCA4, PIK3CG, NCOA3, H3-5, RAD51D, JAK2, PAX5, CREBBP, PIK3C2G, ATRX, CDK8, MAGI2, IGF1R, PALB2, BRCA2, MAP2K2, NFE2L2, HSP90AA1, TCF3, EP300, KEAP1, BCR, EIF1AX, KIT, LIG4, CCDC77, H3C10, PRKDC, PIK3CA, CARD11, BRAF, GEN1, RBM10, MAP3K13, ARID1A, MPL, BCOR, ATM, TET1, NRG1, ZFHX3, NOTCH4, NF1, H1-2, SMAD4, NF2, KMT2C, TSC1, GPS2, SPEN, MET, H3C1, POLD1, SETD2, BCORL1, RAB35, MSH3, BTK, KDR, ARID1B, FBXW7, REV3L, EML4, AMER1, ASXL1, KAT6A, STAG2, CCND3, FOXA1, RANBP2, PPM1D, MTOR, RAD51C, SLIT2, ERBB2, TSHR, ATR, RAD50, KDM5C, NRAS, PTEN, TSC2, SMO, CD274, TBX3, SLX4, PIK3R3, ABL1, PIK3R2, BARD1, NOTCH1, RB1, B2M, TET2, BMPR1A, FGF3, DNMT1, FGFR3, APC, POLE, EGFR, PLCG2, BRIP1, FGFR1, ALK, MSH2, CD79A, CHEK2, EIF4A2, AKT2, BLM
Column: crc-22-0258-s08.xlsx-Suppl_table_1-Unnamed_18

Genes (5): NRAS, PIK3CA, BRAF, KRAS, TP53
Column: crc-22-0258-s09.xlsx-Standard_assays-Table_S2
Caption: (i) the cancer relevance (COSMIC, relevant databases etc.), (ii) the availability of standard assays (**Supplementary Table S2**)  Primer sequences  Click here for additional data file

Paper: PMC10035379
